Paper: PMC4959658 (part 2 of 4)
Source: Rummagene, which extracts columns of genes from supplementary tables. Genes are given as human symbols even where the study used another organism, and not in the table's order.

Column: mbo002162805sd2.xls-infLM72_before-DE_genes_in_L_major-infected_human_macrophages_relative_to_uninfected_controls_72_hpi_not_accounting_for_phagocytosis
Genes (2071): IDI1 ASTL ZNF211 TMEM255A DARS1 IL11RA POLD4 GCSH OGFR GAA FHOD1 ANXA5 SHTN1 PTPN3 PKD2 ACSM4 N4BP2L2 TCP11L1 BKGD EIF2S3 LRRC51 LPAR6 DCTN2 TIMM17A SNX13 ITGA5 LAP3 CEP83 SCIMP CTSG ZDHHC9 ITPA FASTK NAV2 ITSN1 C1orf162 HIPK3 TMEM79 ZCWPW1 TSHZ3 SLC39A4 CENPT PDGFB SUGP2 UTRN GLRA2 CCT6A RGS20 POU6F1 EEIG1 AOC1 FBXL15 PACSIN2 BAG3 MAMLD1 CIROZ TRPS1 POP1 SLC22A4 YKT6 TSHZ1 AP1B1 RGL1 FGL2 ALDH1B1 DNAJC5B PHRF1 CD99 ARRDC2 ZNF33B CD4 PRKD3 IFNLR1 TCHH PIP4K2C PPP1R3B ITIH1 CDK5 VNN2 ELOVL7 TCTN1 NELFCD DDX21 HNRNPM TXN SLC66A3 ENTPD4 LAT2 LIF MRPL58 MYOM1 PLXNB1 EIF2S1 EGFL7 FCN1 PBX2 WDR4 ANKZF1 CPT1A TJP1 GALNT3 SAXO4 SRPX CNIH4 SLC25A20 PID1 FUT7 PCCB CMSS1 CEBPB EBNA1BP2 SEZ6L EPM2AIP1 YIPF2 DIRAS1 BZW2 GATM MRPL37 ASPRV1 POMT2 HLA-DQA2 CYC1 JADE2 SLC40A1 MS4A4E L3MBTL1 CHI3L1 SLC11A1 SLC39A14 HLA-DRB1 RASGRP2 KHDRBS3 ADGRE1 PLRG1 C1RL RAPGEFL1 PIGS UTP14A ZNF789 CLEC2D CST7 CXorf38 PNISR RPGRIP1 EIF2B2 NUP85 ADIPOR1 C8orf33 SLC35B1 MRPS18B TPD52 TSPAN15 FAAH RARRES1 SDSL TMEM131L CORO1C ABCA7 STOML2 CALCOCO2 SLC35F2 USP48 MAP1LC3A MYO1C SMAGP ZBTB18 PFKP FAM167A ARHGAP25 ZFAND4 TRIM66 SLC41A3 PEAK3 RAI14 TATDN1 SFXN4 E2F2 PTGR3 FBP1 COBLL1 SLC45A3 PATL2 FOLR2 CRYL1 UCK2 C2 CASP2 HSD17B7 HLA-DQB2 NECTIN2 ADGRA2 GPATCH4 TMEM126A SULT1C2 FARSA TP53I3 CPED1 LILRA2 STARD4 SLC45A4 PGGHG FH ABCA1 NOS2 DCAF13 ZNF704 ADARB1 PFDN6 CHMP5 FPGS MMP19 SMIM34 TRIM69 PARP8 RRS1 MAP3K12 CD276 SIN3A GEM CCT3 NUP93 TRIB1 PDCD6IP P4HA2 CALML4 HSPA6 NDRG2 CAMSAP1 PLS1 USP11 LILRA6 YARS1 SACK1G WDR1 GGT7 CCT4 GTPBP4 SUMF2 TLR8 MVB12B VOPP1 RUNDC3B FYN DARS2 IGFBP4 PUDP VCAM1 RBM19 PROCR GALC MPP3 FGFR1 APP SMYD5 CD82 RGS18 TPP1 TIMM44 NIFK SLFN12 SF3B2 ACOT9 L3MBTL3 LETM1 CCRL2 NOD1 FPR3 ASAP3 SORBS3 NIN EIF6 ZNF493 AKR1C1 ZFP90 ARGLU1 PINX1 SLC66A1 PANK3 FAT2 LRP10 ING5 FCHSD2 AK1 ENGASE MICOS13 PDE1B GLT8D1 DGKD CYP2U1 GPR162 ADGB CCNH CYLC2 SMAD3 TYROBP PES1 PRPF4 DIP2C RCN3 FURIN CAMK2B PAICS C1QC ETF1 COL22A1 LGI2 MAPKAP1 TMEM254 RBM6 ZNF84 CD274 NCDN GLCE PMM2 AK8 TLR5 SMARCD3 CPAMD8 DNAAF9 TMEM135 C1QBP LILRB5 MMP14 SERF1B HSP90AB1 GLRX3 KIF21A ZNF653 RIN2 GPBAR1 RNASE1 CENPX FAM20A N4BP3 FDPS SEMA6B TUBGCP3 CCNG2 EEF1A1 AIFM1 RUBCN HSDL2 NFIL3 STX12 LONP1 SOX4 ENO1 MEP1A TM9SF4 ROR2 SULF2 XIAP LZTFL1 LY86 ANKRD28 METTL1 KPNB1 DYRK3 INPP4B ZNF365 CXCR1 AHCYL1 RBFOX2 GHITM NTMT1 ANKH GSDMB PHLDA1 PANK4 ZNF248 SEMA4A PUS1 MEGF9 TXNDC16 C11orf58 HAUS2 PRRG3 SLC7A1 ZBTB39 KLHL36 MOB1B SELENOP HGF NPHP3 ARL4A MPZL3 UBXN11 SLC3A2 GTF3A EFCAB13 TNFRSF8 RALGDS CD46 PFKFB2 MBOAT2 STAT5B ARSD PTGR1 EXOC3 DSN1 SPN EGR2 ABHD12B RETREG1 ZFP14 KLF10 IGF1 TFB2M ENTPD1 ATRN NAA15 HDAC6 PSMD12 DENND4B ZBTB40 MCOLN3 B3GNT5 TMEM154 ZCWPW2 CFB ZBTB17 CMKLR1 FARSB ABCG1 ARL14EP TSKU PSMA7 SBF2 LILRA5 TP53BP2 CD58 DNPH1 ALDH8A1 HPGD RAB1A AOAH UTP4 DAZAP2 MRPL47 ARMH1 YDJC TMIGD3 DDTL TTC21B ZNF280D TRAPPC14 HSPA4 EIF5B CDA PNMA1 MAP3K1 CCL13 CASP10 GSN STX1B CCDC57 ANK2 VPS54 GNG12 NSMAF MAST2 ENO2 SEPSECS PSMD6 PTTG1 MYLK4 ING4 DCP2 MVP DPH2 LAMA3 BOLA2B TNS4 NOPCHAP1 ZNF440 GLMP KIAA1143 SQLE PLAUR ADAM10 LRRC59 ZNF660 DUSP22 RASGRP4 NIP7 CDK5RAP3 ST14 SUN1 NDUFS1 AMPD2 MS4A7 CHP1 THNSL2 ATAD3A FLVCR2 NUFIP1 POU2F2 ZSCAN2 TRPV2 PSMD2 CSF2RB EFL1 ZNF512 TENT2 WWC3 MAPK12 ERLIN1 CCT5 GTF2IRD2B ATIC DYNLT4 GAL3ST4 LRRC8A CBX7 MRPL51 ACTR1A NOXO1 ICE2 GIMAP7 CD151 EIF3G LAMB3 RXRA CHCHD3 TBC1D10C ZNF33A CALM3 RTL10 OPHN1 NRIP3 DNHD1 STMN1 CSAD AK4 SLC67A1 ALG10B GSPT1 LAMC1 PRDM6 PHYHD1 PGAM5 PYGO2 CAPN5 ZNF418 GCSAM NLRP1 GRK2 FKBP1C MAP1S TP53I11 HSF4 RANGAP1 SLC15A2 FBXO28 ATP1A1 NFKBIB IL7R TNNT3 VDR DDX54 TUBGCP2 UPP1 RASGEF1A MTHFR SNAPC5 TMEM39B ACOT7 PARP15 CTPS1 CKS1B ATP13A1 KREMEN1 PA2G4 MXD4 IQCK CRTAP FLII NCS1 HK3 ARHGAP33 SLAMF9 GXYLT2 NFE2L3 NMT1 PXMP4 SRRD TMEM52B TBC1D1 PSTPIP2 UQCRH OLIG1 CYCS MEPCE NOMO1 NDUFS2 RGL2 CCDC170 DPP4 TRMT2B BCCIP BCAS2 RPIA MATK PEX14 FAM111A CPVL TMEM50B KCTD6 VPS36 DNAH1 IMPDH2 ARL17A ZNF577 AGAP9 BLOC1S2 TPI1 JHY TMEM170B AP1G2 C22orf39 SOFU1 CRBN NUMBL EPN1 SARDH PPM1L DHX34 OSBPL10 CD302 PALS2 CTSW SLC7A11 TMCC3 ID1 TASL C5AR2 RTN4 BLOC1S4 PLTP ANXA1 TIMP3 SCAMP2 FAM161B EIF3L SLC47A1 NAAA BORCS7 MME ZNRD2 LDB3 PITPNM1 MED24 FDX1 RDH10 CA12 OLFML2A EYA2 EXOSC7 TIAM1 SYNJ2 PNPT1 PGAP6 MGST1 CDK7 SDHA MCEMP1 MMP17 PGAM1 TMEM175 PPP1CA ABCD1 SEC13 EFHC1 LTV1 PTK2 CYTL1 ASPHD1 HBEGF PHYKPL MSL3 TMEM102 MXRA7 NOC2L SLC25A13 ANO7 BANF1 ACRBP KCNIP2 ANKAR ZNF641 TIPIN HGH1 ADAM12 STX2 ACTG2 PLAAT3 SPG7 CYSLTR1 LDLR ZNF25 NLE1 AIFM2 SECISBP2 MPHOSPH8 ST13 TNFRSF18 QPRT NPIPB5 PKM SLC49A3 MTHFD1L MPEG1 CFP PTGIR PPIL1 DYRK2 MIDEAS L3MBTL4 TMEM121B DNAJC2 SC5D TBL1X GPR27 NISCH PPIC RFX8 CTSL BST1 YES1 PDHA1 SLC35E2B F13A1 VAC14 TIAL1 NOL7 FGD3 KLF7 SGTA HNRNPA0 LRWD1 GLO1 GRWD1 TOMM40 TMEM217 DLEC1 CTNNA1 ZNF624 PAK1IP1 RHOA NUP88 ABCG2 TRERF1 ACOX3 COLEC12 ATP6V0C PDLIM7 ARHGEF9 MRPS28 OCIAD2 GRIN3A TLR7 PAM16 CLPB AP1S2 CACNB1 METAP2 FXYD5 RNPC3 MFN1 TIMM10B CCDC124 PEAK1 GLI3 MICALL1 PRMT2 EPOR PARVG SRP72 FBXW9 FNBP1 SLC2A1 BMP8B PARP14 MREG TMEM97 HSD11B1 VARS1 NME8 TMEM248 DONSON SAMSN1 CASZ1 TIMM10 CHST11 PRIM2 CD209 AFG3L2 QNG1 TNFRSF10A SRSF5 ADPRH GABBR1 HDGFL2 LEO1 ITM2B CXCL12 EMB ZNF429 CLUH DACT3 INKA2 RCC1 TRPV1 ZNF449 MYC GPR183 AKAP10 ATP5F1B BOLA2 SERPINE1 COX6A1 IKBKB FADS2 BCAR1 RGS3 KLHL6 ABCC4 MFSD12 ACCS WWTR1 MAN2B2 XRCC6 CAMKK2 FCGR2A AIG1 FZD4 AUP1 HYLS1 SENP5 LILRA4 PRSS36 RTKN DHX57 PPP1R21 BMP1 TWNK VDAC1 INTS6L MAOA BCL2A1 HLA-DPA1 ACP2 DMAC2 RRP7A PMEPA1 VPS26B GCHFR ZC3H15 MELTF DRC12 NDUFAF2 CEP170B WWP1 MTX1 GNAI3 DIP2A NKTR ESCO2 PIP4K2A C10orf71 BTN2A2 TMSB10 CAPRIN2 RAB17 MMP9 LLGL2 HLA-DMA SLC35F3 SLC52A2 NOL4L GPC4 CDS1 RRP1 CLEC7A SH2B2 IL1R2 SNRPG ARRDC4 ZNF83 ABCC3 M1AP STARD13 HNRNPAB CHURC1-FNTB GOLGA8N FANCD2 CNOT12 ITGA9 WDR55 G6PD IQCN AQP9 RPN1 STXBP2 PHF10 ITPR1 IMMT STRBP HS2ST1 ACTR10 IMP4 STMN3 ZNF766 HMGCR S100A11 PSMD7 SENP7 SLC16A3 AGER ULK2 DCPS MBP TANGO6 HDHD2 IL18BP VNN1 RALGPS1 S100B GLRX2 PSMB5 CLK2 FAM76B SCIN NUCB2 CYBRD1 PPP1R14B COL4A2 ARHGEF6 CD2 TNNT1 DPEP2 BEST1 WNT2B RARS1 NFE2 PDXDC1 RPF1 ADAMTS12 TNFSF14 SHPK PTDSS1 SPTLC2 CD14 HLA-DOA ZMYM3 GPAT3 SEMA3C NOP14 LIMK1 LRP5 MAPK13 CCT8 CAB39 SHOX2 HLA-DQA1 LILRA1 MRPS22 RASEF MYO1A ZNF710 MR1 TRUB2 IQGAP2 FXN INSIG1 FBF1 VCP EFR3B EFCAB14 TLR2 EMP2 PSMC2 ZFP36L1 NDUFB4 SEH1L ARAP3 RPTOR TMCC1 EIF3I MRPL3 PHLDB3 ME2 RMDN3 PTK6 PRKCH ATP8B2 PRKACA PLK3 SLC28A3 DTX2 LPL SEPTIN10 FUNDC2 ADAM15 LOXL3 GPR156 MRPS35 BBS2 BCAP31 RILPL1 IGSF22 SLC35A1 ALOX15B FLYWCH2 ZCCHC4 DCUN1D5 GPR141 TRPV6 FTSJ1 SGMS1 ITGB7 ETFBKMT SELENON PSMB6 AHRR FAM219B C2CD5 DIPK2A TUBB4A THOP1 MRC2 DHRS12 CSF1 CCDC137 CCDC152 JAZF1 STRIP2 ODC1 PTBP1 ZNF302 ALG13 SBK1 ENDOV COQ7 SNX21 MVK ASGR2 RCL1 SOAT1 NR3C2 MEFV ZNF671 ADGRE2 FBXO36 ADD3 TUBG1 HLA-DPB1 CHMP4B FAM91A1 TRA2B GNAL UBA1 MCAT FAM13A ENOSF1 STAB1 MLLT3 NSF KCNQ5 DZIP1L GFUS CBFA2T3 ARHGAP26 UTP25 POMC GARNL3 SELPLG CYB5R1 MRPL24 TESC LETMD1 SLC29A2 FGD5 DORIP1 KLF11 ALG8 HEXD MRPS12 GK PROCA1 CENPE PHYHIP TAGLN SLC9A4 EPB41L2 COQ3 PIGU AKAP11 PGK1 THAP7 EXD3 CLDN12 HLA-DRB5 CCDC150 PELO NPM3 TCP1 GPRC5B UBXN6 FAM156B CYB5A CC2D1B PYHIN1 PHPT1 EIF2B5 PTGDS PBXIP1 CCT7 DCK CCDC86 USP51 ADAMTSL4 NSUN4 TRPC1 CCL28 TUBB6 ITGA4 DOHH HSP90AA1 SERPINB6 DGKG DNAJC8 TNFRSF21 RUVBL1 NOP58 GLIPR2 ZBTB7C ABCC5 CENPI HMOX2 CYGB NXPE3 KBTBD7 TCTA ZNF559 RD3 P2RY6 VMA12 GNG5 NOL10 CTSF ALAS1 MPPED2 IFRD1 PEX13 GET4 TMEM163 TFDP2 LY6E CLPTM1 CPNE8 ZNF862 AQP3 TMEM33 C4orf36 SH3RF1 ERG28 BRK1 MRPS18A AP5S1 EZR MROH7 MYCL CCDC180 CACNA2D3 TOMM34 RNF144B PHF2 TSFM NID1 WDR11 VARS2 KNSTRN ABHD2 CSF3R PAIP2B LYZ PARP3 HCAR2 RGS12 LIPT1 GPR155 METTL27 OAZ2 PGD SART1 SIGLEC1 LRP11 PLIN4 SVIP BANK1 PPA1 ADRM1 CDH23 HSPA9 ZNF514 HBS1L LDHA JAML NSRP1 MFSD6L PMP22 TAGLN2 ATP6V1F DCSTAMP NR2C1 CCT2 ANO9 NDFIP2 ABCB8 GHDC MTFR1L SLC41A2 SELL VWA8 RIOK1 KLHL42 TMC6 ZNF266 SLC71A1 THRB GARS1 TRAF4 CDK4 AFF1 SH2B1 ECE2 IFRD2 NEDD4L FGR SIGLEC14 EVI2A INTS1 SQOR SRPRB CLCN5 SRM IPCEF1 JPH4 C1R IQGAP3 EIF5A SMAP2 P2RX1 EARS2 PHLDA3 PYCR3 ZNHIT6 NET1 PDCD7 RALA NRIP2 IL12RB1 SLFN13 GRAP XPNPEP1 TPSB2 DLG4 FRMPD2 CARD14 ZSWIM4 PRPF39 FASTKD4 FAM184B TRMT6 EIF1AX PWP1 FKBP1A GTF2IRD2 RINL CDKN2C RYR1 KARS1 STX16 MEF2C ARHGAP27 LIMS2 ELFN2 FUCA1 FDFT1 COL6A3 MFSD11 SIK1 COL8A2 RGS16 DKC1 RUNX1T1 ATPAF2 COL6A1 SZRD1 CIRSR PAQR5 NT5C CMIP SERPING1 HTR7 PDGFC G0S2 ARL5A TCF7 JUN RNF44 SIGLEC15 GALNS RCN1 SH3BGRL3 ADA2 APOE MRPL22 SCO1 IKZF4 SEC31B BACH2 NKAP WDR46 NUP188 PNPLA7 DNAJA2 MMP25 HS3ST1 FMO4 PSIP1 SLC24A3 TMEM80 RSRP1 ZFYVE9 IARS2 ZFHX3 RESF1 PRKX CARF UNC119 CTTNBP2 GAS7 PSMD14 PPP1R3E SIRT2 KALRN COL15A1 PPP2R1A ZMYND10 FLRT2 PILRB CLYBL PILRA TUBG2 NOD2 ZFYVE21 ST8SIA6 MTCH2 TRMT61A CERKL FGGY LPAR5 GOLGA7B SFXN1 C1S PLK4 CD93 SEMA4D ADAM28 PSMC1 CD83 CIAPIN1 TENT5A MRAS TMEM106A MBD6 PLIN3 PNO1 ARSA NSMCE4A PARVB CCDC159 SIN3B PABPC4 TTC31 TMED9 TNIP2 ZNF491 VSIR NOC4L KCNN4 TMUB2 ZNF516 C5 GSTO1 CCL7 HSD3B7 CRTC1 KBTBD6 TXK TDRKH MAP7D1 PSMD3 MMP7 LACTB NOP2 SPATA7 STARD9 HMGCS1 C1orf226 ADCY9 JUP MRPL39 CYB561A3 PMPCB CRTAM COXFA4L3 NPIPB4 NACC1 INPP4A CDC42SE2 RHNO1 KEL POLR2E SIDT1 PBX3 RAB13 ASCL2 DNM1 RAVER2 WDR91 TMBIM4 MSMO1 CARD16 CAVIN1 SPINT1 HIGD1A BCAP29 TMEM69 FOXRED2 CES4A AKIRIN1 ZBTB26 HSPA5 PGM2 SEMA4C CD180 FGD4 MSC SYT17 MMP10 LAPTM5 EEF1E1 SLC25A35 WHRN NPIPA5 PPARG EPB41L1 NUP214 TPM3 EIF3B GART LGALSL KCNQ1 CTNNAL1 MAP3K14 VAMP4 RAB5IF SEMA5A NMNAT2 SSBP2 S100A2 POLE CD74 CORO7-PAM16 IL1RN BRIP1 RBP7 MYDGF MOB4 SECTM1 NDUFB3 PPM1G PYGL SPHK1 SESN3 ITGA6 MSANTD3 GGPS1 KIF11 GLCCI1 IPO4 SLC29A3 BYSL UCHL1 PSD3 SIRPB1 PSME3 MECR TIMM50 HSPD1 MCRIP2 GNG2 KPNA2 CLU ZFP28 BCL2L13 GAPT PSME4 ANKRD1 VAMP1 RNF175 PRPS1 PSMD11 ZMYM6 ATP8B3 SYT8 TMEM41B PGRMC2 DAPP1 GPALPP1 PDSS2 POLL EIF4E FLI1 STRAP PRDM1 SLC22A16 CD7 FOXO4 KCNK10 XRCC5 SCYL1 AAMP B4GALT4 NADK ATG16L2 ANO5 ARHGAP24 OAZ3 MUC6 SKA2 RNASET2 RBM42 ZMAT1 NPC2 ZNF821 ADCY8 SPR GATB BNIP1 HGSNAT C1QA RFX2 SIDT2 ALDOC ANKLE1 TFRC HTRA2 ALDH1A1 ZNF540 RAN PSMC3 CAPN3 PTPN7 SDF4 PHB1 EMILIN1 SLC35E4 HPSE MYOF CCSAP TRAP1 F2RL3 PPFIBP1 SLC35A4 MYLIP EIF4A1 CC2D2B CCR7 TMEM132A CREBL2 HSPBP1 RAB37 PKIG TRIM58 NRBP2 ERGIC1 ABLIM1 LSM7 LTB4R2 ECSIT AKR1C3 NIPA1 RRP12 MRM2 CAMK1G SPARC PPIF AIMP2 SP3 ARMC9 TFCP2 GPR160 ATP6V1G1 CCDC149 ELOC NOL3 IARS1 DNM3 S100PBP WDR5B LHFPL6 UPF3B UNC13C DPP3 YARS2 MASP2 EVA1C SMPD3 SRSF7 NHP2 AIF1 CLSTN3 TGM2 GOT2 ATAD1 MYBPH SMAD1 MCCC1 PSMD10 PPP1R14C ELMOD3 TARS3 RNF141 DCUN1D4 RPS19BP1 CD300E LMNTD2 SPRING1 PRKAR2B RASSF1 CHCHD2 HMG20A HMGXB4 TMEM266 ZBED1 PDK4 HACD4 MTMR10 CNTRL PTP4A1 SLC30A4 ZC3H6 LAT PIP4P2 NLRP2 CBX5 IGSF9 BMP6 DUSP23 MTHFS ILF2 SLC75A1 IRAK3 ZNF521 KRABD3 GCA MRPL4 MTMR12 TLN2 RFX5 NDUFA9 MLC1 CYP2R1 PLPBP WDR17 KLK4 SLFN11 STING1 FCGR2B IRAK4 STRC SPP1 GIMAP5 NLRP3 HDAC2 RNF40 TEC ZNF697 LPCAT3 ANKRD36 ATP5MC3 YWHAE GAS6 ZNF462 PARP6 ANKRD13D DPP9 RHPN2 FHAD1 TGFBR2 NDST2 CTTN RBMS2 CALHM6 RRP9 MAPKAPK2 ITPKC NUCLEOLIN FOXP2 NIPAL4 SLC15A4 ZBTB34 WDR18 MRTO4 KANK2 AKNA GABRE PSMA3 IGFLR1 HLA-DQB1 SERPINF1 PDLIM4 SIRPB2 ENTHD1 RNASEH1 ZNF345 RB1 ZNF471 RAD51 ZC3H8 ATP6AP2 UBA2 METTL2A SLC25A45 CDK2AP1 PEMT DHX37 DNTTIP2 SYT15 ANKRD13A RBM28 AEN GNE LACC1 PRMT5 CEP70 SMG9 NCLN NAIP SERP1 ABCA3 CD38 PRLR CNIH3 MACC1 FAIM SV2B RHBDL3 RAD23B MMP3 FN3K P3H4 MS4A6A PDAP1 B3GNT2 EIF3C SPRY2 FCER1G ST6GALNAC2 MRPL21 GPRC5A BBOF1 LRRK2 RCBTB2 TARS1 SURF4 UTP15 RUNX3 CKB LUC7L3 CCL24 DHFR2 TMEM38B HEYL MCTP1 MKNK1 TNFSF10 PFDN1 DNAAF2 EML4 N4BP2L1 UTP18 BRI3BP PRC1 COL23A1 ZNG1A KLF12 SLC16A7 LILRB4 MOBP SREBF2 GPN1 DDX27 NSFL1C ZNF354C RAB27A STAP2 AASDH CA5B PSMA5 GRM1 CLDN7 MTMR2 PEX26 GET3 CARD8 MDM4 LUC7L ZNF623 TMED4 PRKAR1B ATP6V1H SYT2 TPT1 RNASE6 PLEKHA4 NFATC2 ZNF467 NR1H3 METTL18 PATJ EXOSC5 STIP1 KSR1 MPPE1 CXXC5 PSMD8 PTEN FEZ1 TTC27 PUF60 PYROXD2 KAT5 TM7SF2 RAB3B CEPT1 RASL10A PPP3CA EIF4EBP2 DPYSL2 APMAP MRPL52 PSME2 FCGRT MRPL18 ZGRF1 GNAQ DAZAP1 HSPB1 IL10RA PAQR6 SSR3 PGBD5 CCDC146 PDPN SHF PTGES NPIPB8 CLEC10A HLA-DRA CUL4B CES3 CDCA4 EPS15 SLC46A3 FBXW8 LMO2 TSPAN3 PFKFB3 SREBF1 BAX LIPA SLC25A39 UQCRC1 TOR1A TTLL3 HSBP1 SMPDL3A ACTR3 IFFO1 SDC2 SEPTIN11 CCNA1 MTURN ELMO1 MAEA PAPLN ANTXR2 COL6A2 PARP11 ADAT2 FAM193B ATP8B4 PAN2 RCOR3 JAK2 MXD1 NPIPB15 ADHFE1 EIF3CL SLC9A9 DOCK6 RGS1 TCIRG1 ORMDL2 HYOU1 CP GAB3 STX1A GNL2 SLC35A5 TCN2 DSE ALYREF TMBIM1 AP2A2 MFAP5 EPHB4 RUVBL2 DDX49 CST3 DBR1 COPB1 BMS1 CREBZF JAG2 DNAJC6 RILPL2 ADGRE5 TTN TBC1D30 APBB3 KDM2B LTB4R SGSH GCNT1 FBXW5 MFSD8 OTOA NAA50 RIC1 SLC2A4 JMJD7-PLA2G4B DPYSL3 ORMDL1 SUN2 MORF4L1 COPRS SCAMP5 TCFL5 KIF1C RUSF1 ZNF652 AP3S2 CDK18 KCNS3 TXNDC11 HECA IRF6 EIF4G1 GGH TRMT10B IFNGR2 UBQLN4 PNP PHF7 NUTM2D GPER1 KRT79 LARS2 RAB40B RBP1 ACO1 U2AF2 R3HDM2 LILRB2 CLCF1 APOC1 RHOU GLI4 TNFAIP2 RIMKLB PPP6R1 PLPP6 PSRC1 GFM1 EEF1A2 RPP40 PBLD SELENOM ZNF700 AZU1 BHLHE41 SLX9 HMGA1 MCU ZNF92 PITRM1 PAQR7 STUB1 STON1 ADAMTS10 MAGEF1 ANXA2 ALDOA NLK NRBP1 ITGB1BP1 MUC12 LRP12 GGCT CEP85L MAP4K1 PNMA2 ZDHHC7 SPNS1 MADD CEP120 ABCE1 MRPS10 APH1B ADCY6 FBXL4 ELOVL5 UMPS NCF4 CHST15 ATAD5 SDF2L1 LDB1 PLEKHG4 MGAT4B IVNS1ABP PATZ1 CLDN23 ADSS2 TNFRSF12A UNC5A POLE4 ST6GALNAC4 HPS1 SPINT2 NPC1 SUPT5H SLC2A4RG SIRPD MYOZ1 NPIPA1 SH3PXD2A ARHGEF10 PTPN18 FZD1 PSMC6 DLD CD163L1 CLEC4A TUFM

Column: mbo002162805sd2.xls-infLM72_before-Unnamed_1
Genes (2060): KCNQ5 SULT1C2 ABCG1 TIMM17A CNOT12 CYB561A3 TCFL5 ORMDL2 MCCC1 DIP2C CYTL1 TRPC1 NPM3 HAUS2 LGALSL EYA2 AKNA MMP17 DOHH TXNDC11 LILRA4 NHP2 LY6E AASDH ABHD2 SBF2 P3H4 SART1 STRAP FZD1 NUP93 ABCE1 TIMP3 BCCIP CCR7 TBC1D7 BLOC1S4 DAZAP2 ZBTB7C L3MBTL3 CLDN23 KLK4 NOP2 DDX21 C2CD5 TMEM33 LAMA3 NLRP2 ASGR2 TRA2B COPRS LIPT1 CXorf38 VSIR RAB40B POP1 MRPL52 RNF141 ZNF766 ZFP14 CD74 LPAR6 PGGHG GPRC5A AP2A2 GPR141 NCS1 DNAJC6 CACNB1 C8orf33 FARSB MRPL58 DNAAF9 UBA1 SH2B2 MXRA7 RBMS2 NFIL3 CCL13 CDS1 PTGES ASPHD1 ABCA1 POU6F1 HSPA9 ADORA3 NISCH MSANTD3 PHB1 DUSP22 ATIC ATP13A1 CXCR1 BHLHE41 DPYSL2 ARRDC4 BOLA2 RRS1 MTMR10 HS2ST1 GPR27 GSDMB BKGD PDHA1 NIFK SLC9A9 ZNF512 ST6GALNAC4 CXCL12 FAT2 PPIL1 MROH7 RAB27A STAB1 ABCA3 IMPDH2 HSPA6 MVK HEYL PDSS2 SLC66A1 TMEM121B SLAMF9 ABCA7 NDUFAF2 VDR ABCC4 RINL SYNJ2 CPED1 SLC52A2 VCP FBXL4 PARP8 DCTN2 SMPD3 TNNT1 EPM2AIP1 BORCS7 CEBPB TMEM132A CTSL OLIG1 PARVB EGFL7 B4GALT4 ZNF33A ATP1A1 FGD4 FDX1 ZNF671 GLI4 LRP5 CMIP YES1 CERKL PARVG C2 TUBGCP3 CEP85L CFP CRTAM PTBP1 DSN1 SHPK NAV2 EIF5A TCHH AK1 SIN3B MPPE1 MRM2 TCN2 PNMA2 PNO1 MACC1 UMPS C5 KLF12 MFSD11 RGS3 ARSD GNG5 HIGD1A HSPB1 MAPK13 METTL18 RASGRP2 KEL VPS54 STOML2 CLCN5 HLA-DOA ANKLE1 APOC1 IL12RB1 ELOVL7 FHAD1 ACTG2 ULK2 DNAJA2 AIFM1 PPIC CHCHD2 ITSN1 MCTP1 PPIF LHFPL6 TMEM154 TFDP2 IARS1 CLSTN3 MYBPH UCHL1 CYP2R1 PHLDA3 RALGPS1 INKA2 FASTKD4 ASAP3 SMAP2 GPR183 ZMYM3 HLA-DPA1 EIF1AX RUNDC3B ANO7 CKB SLC3A2 SIRPB2 MAP3K14 PAQR7 PPP1R14B PAQR5 CD58 LRRK2 KNSTRN HDHD2 SIDT2 DENND4B CALML4 RHNO1 RPF1 MAEA NLK YWHAE PPARG PSMC1 ELMOD3 MEGF9 ZNF514 ARL17A GLCCI1 AAMP DMAC2 FKBP1A EEF1A1 ABCC3 MTMR12 C1QC ATP5MC3 LYZ ZNF540 PXMP4 PGBD5 CCL24 RBM6 DRC12 DHFR2 CCDC86 PTK6 IL11RA PAN2 DCSTAMP UBXN11 LAT GRWD1 PRKACA CD38 FBXW9 SDC2 ADIPOR1 EIF6 NR2C1 SLC41A3 HPSE THOP1 TMCC3 KLF7 TRIM69 C11orf58 ANO9 WWC3 SELENOP OAZ2 PTTG1 TMEM79 CCDC124 DNAJC8 FAM184B SLC46A3 ENTPD4 DHX37 STX1B POLD4 CIROZ UBA2 FOXO4 ZFP90 MRPL21 FCGR2B AIFM2 BANF1 MLLT3 DNM3 SLC7A1 ANKRD13A SEMA6B TGFBR2 EXOC3 PDGFC GGCT RMDN3 TMEM50B BCL2L13 MEP1A TRPV1 STMN3 NSFL1C CTPS1 TAGLN DDTL ZBTB39 GXYLT2 NOL7 SHOX2 SENP5 C22orf39 MKNK1 DACT3 RBFOX2 FGL2 C1RL HNRNPAB LONP1 ELMO1 ADSS2 PHYKPL HSPD1 ARHGAP25 SLC35A5 CIRSR ENTPD1 PLEKHG4 GGH KALRN ZNF521 ZSWIM4 SH3PXD2A PRRG3 TLR5 GLT8D1 KANK2 FKBP1C SNX21 MRC2 ZGRF1 MEF2C HSD11B1 MRPL18 PDGFB PROCA1 LPCAT3 POMC GNAQ RSRP1 LTB4R FANCD2 ZNF467 SMPDL3A AIF1 ZNF704 TIMM10 VMA12 CDC42SE2 LDHA NSUN4 CASZ1 GAS7 BRIP1 BNIP1 ZNF577 OPHN1 ASCL2 SMAD1 RRP9 TMEM69 EPB41L2 JUP FAM111A ZFAND4 COXFA4L3 NRBP2 TCTA AQP3 ST13 PBX3 FXYD5 TMEM255A NRIP3 PTGR3 MREG RGS18 C4orf36 LDB1 PSME4 ACOX3 C1R GSN PLAAT3 TFCP2 ZFP36L1 GLMP APH1B FTSJ1 KLF10 DHX34 FGFR1 RILPL2 ADAM28 GARNL3 SLFN11 EGR2 NOD2 BEST1 SIRT2 SRSF7 FCHSD2 ENOSF1 HSD17B7 SIGLEC1 MMP14 CDA MTFR1L FRMPD2 CCDC149 IQCK WDR11 TMEM41B GNAI3 CYCS MSL3 CCT3 CCNA1 GAPT NET1 TMED4 RIOK1 LILRA1 SEC31B SLC16A3 PDCD7 RUNX3 MR1 EIF5B SDHA NDFIP2 CCT7 RBM42 MRPS10 DDX54 NDRG2 CARD14 TIMM44 FUT7 HMGA1 HDAC2 PSMD10 HLA-DRB1 NOP58 BCAS2 R3HDM2 LRP12 CARF BOLA2B TP53I11 MEPCE ERGIC1 PSMA5 WDR1 DGKG N4BP3 DSE RFX5 MICOS13 SREBF1 RILPL1 ZDHHC9 VAMP4 GPR162 TUBG2 NOP14 ATG16L2 EIF3CL PMEPA1 SLC15A2 SLC22A4 PSMB5 RAD51 METAP2 SLC30A4 PNP MAP4K1 ATPAF2 MOBP GALNT3 SV2B PARP15 RAB3B GLIPR2 TMEM97 FAIM TCIRG1 HMGXB4 EFHC1 NOD1 PSD3 XRCC6 KBTBD6 CIAPIN1 RASL10A GRAP RAN COL6A1 MRPL47 HBS1L SNX13 SLC35A1 QPRT PLEKHA4 PHYHIP ENO2 CEP70 RCOR3 EXD3 NIP7 POLL TMEM126A CMKLR1 RTL10 CFB TRPV6 CRTAP PSMC2 PARP6 UQCRC1 CC2D2B CALCOCO2 PSMC3 PSRC1 DCK TFB2M SRPX ABHD12B PRPF4 CCNH ZC3H15 FAM91A1 FADS2 HMGCR NSMCE4A CCDC170 HSD3B7 IQCN SHF GNL2 SRP72 IVNS1ABP TNFRSF21 FHOD1 XRCC5 FGD5 IMMT TRMT10B YARS1 TPM3 C1QA SELPLG LRP10 PTGIR KPNB1 TRAF4 MASP2 ZNF516 PSMD2 SLC25A39 CAB39 CLEC10A MFAP5 CD7 UTP4 PATZ1 SLC15A4 TRPV2 ZBTB18 CTTNBP2 MYOF ME2 NPIPB5 TRUB2 MAGEF1 JAG2 VAMP1 SC5D ZMYND10 MAP1S CLK2 PGAM5 CYC1 PAIP2B HK3 PRPF39 RNASEH1 NKAP MELTF GPN1 RANGAP1 AKR1C3 CD2 ETF1 CCDC146 HSP90AA1 LACC1 HSDL2 ATP6V0C ADAMTSL4 MAST2 NACC1 MYC IQGAP2 ST8SIA6 ANKZF1 FBF1 INPP4B FPGS AIG1 KSR1 LSM7 MYOM1 ZC3H8 RAI14 CASP2 KLHL36 HSP90AB1 IPCEF1 AUP1 SIN3A CASP10 PHYHD1 CENPE DPP4 GPER1 SLC16A7 ING4 GALC PARP11 SLC71A1 IL10RA ITGB1BP1 TMCC1 ZNF559 CHST11 PTPN7 RPIA TRMT2B SLC45A3 PSMD6 DARS2 PRMT5 CD4 SUN2 MRPL24 RRP12 NAA50 SLC35A4 MCEMP1 CTNNAL1 NIPA1 DNAJC2 FCGR2A MCAT COL23A1 CCDC159 PIP4P2 WHRN FCN1 IKZF4 PYCR3 ZNF789 ACOT9 LILRB2 ZC3H6 EMILIN1 STON1 CCL28 SIGLEC14 SIRPB1 DYNLT4 WDR17 TGM2 ZNRD2 CTTN GLRX3 POU2F2 PSMD3 DPP9 PEAK3 AKAP10 PPP2R1A CALHM6 CC2D1B TSPAN3 P4HA2 PATJ IGFBP4 RPN1 CNIH4 SELENON RARS1 COL8A2 LAMB3 GPR155 ST6GALNAC2 DDX27 CYB5R1 PPP1CA BAX FCGRT PDXDC1 NPHP3 NELFCD CCT4 PIP4K2C TNFRSF8 MBOAT2 CD46 NDUFA9 CEPT1 ENTHD1 AOAH SUN1 SARDH TPSB2 SMAD3 CP FAM219B SLC29A2 DNPH1 ADAT2 SIRPD MYO1A EFCAB13 CHMP4B ZNF700 TPP1 RYR1 HLA-DRA TBC1D30 TENT5A PTDSS1 PLIN4 DONSON PLPP6 RCL1 NFE2 DCPS CHCHD3 LDB3 RUVBL1 FN3K SERPING1 AK8 PEX26 ZNF418 MMP9 CBFA2T3 GFM1 MRPS12 TLR7 MYDGF EEIG1 CSF1 RHOA MCRIP2 WWP1 ITGA6 DAZAP1 RASGEF1A TMBIM4 MRPS22 AP1B1 LIMS2 SLC29A3 GOT2 CDKN2C U2AF2 CDK5 UBQLN4 HACD4 PPA1 GGT7 IQGAP3 DYRK3 CAMSAP1 SPG7 PBX2 STAP2 TMED9 ERLIN1 ZNF365 CCRL2 PROCR NXPE3 NDUFS1 SYT8 CST3 AP5S1 VWA8 SLFN12 PKM DAPP1 FUNDC2 RDH10 PNPLA7 GLRX2 VARS2 ALYREF PGAM1 BBS2 ADAM10 SEMA3C VAC14 SAXO4 SECTM1 DLG4 ZNF623 CLEC2D MICALL1 IMP4 NAIP SLC75A1 TIMM10B GLCE ENGASE WDR91 RBP7 GATM PAQR6 SDF4 EPHB4 HSPA4 THNSL2 FBXO28 MVP ADGRE2 UNC119 SBK1 SEMA4A PMM2 PAICS FBXO36 ACP2 TMEM39B ARGLU1 CHI3L1 MCU PHLDB3 MYLK4 GPRC5B ZNF92 GIMAP5 JHY CEP83 PDCD6IP ZNF83 CAMK1G RAPGEFL1 MME ATP6V1F RPS19BP1 N4BP2L1 DNTTIP2 SGTA SP3 PLAUR DHX57 OTOA NMT1 PLK4 EPB41L1 POLR2E MAPKAPK2 SGMS1 KIF21A SLC35E4 TMEM248 ARHGAP26 EEF1A2 PAK1IP1 CORO1C METTL2A PRSS36 LMNTD2 HS3ST1 EIF4E LTB4R2 SELL CA12 ANKAR PKIG MORF4L1 CCT2 LPL MAMLD1 ITGA4 NSF ZFHX3 TCP11L1 ATP6AP2 TJP1 RPP40 UNC13C SDF2L1 MS4A6A MMP7 ELOVL5 CA5B CD93 GRM1 RAD23B CPAMD8 SERP1 ZMYM6 SSBP2 RCN3 PYGO2 CD276 TEC SEZ6L DPP3 RUNX1T1 ZBTB40 ACTR10 MDM4 ZBTB34 ADCY9 P2RX1 ELOC PITRM1 ADA2 AK4 PSMA3 PRMT2 MBD6 UTP25 EMB TCTN1 PANK3 BBOF1 EARS2 TCF7 MAP3K12 SLC39A14 PAM16 LY86 PATL2 ARHGEF10 NPIPB3 BMP8B ARHGAP33 CBX7 TTN RRP7A NUP188 NSRP1 ANXA2 CLDN12 TP53I3 CYBRD1 LRWD1 FGGY LMO2 SQOR ATP5F1B ANO5 RAVER2 B3GNT5 ARHGAP24 EFCAB14 ZNF652 PLS1 DUSP23 NLE1 FH FARSA CHST15 PRKD3 TARS3 SOAT1 CYLC2 EIF3G ALOX15B ALG10B PLTP LETM1 MPZL3 GCSAM ALDH1B1 CCT8 MRPL4 NIN AMPD2 HIPK3 CLUH DNAH1 CYP2U1 STRIP2 BMS1 F13A1 RAB37 SYT17 ACTR3 IDI1 IL18BP E2F2 SREBF2 ZSCAN2 KIAA1143 ZNF493 GTF2IRD2B KCNK10 PDLIM7 PLRG1 FEZ1 ALDOC NID1 NOL10 CD300E RGL1 MTCH2 CCNG2 OCIAD2 CTNNA1 SPNS1 SLC24A3 RUBCN MAOA SMAGP CAMKK2 MCOLN3 LAT2 CENPT NDST2 IRAK4 CYB5A BST1 HSF4 RPGRIP1 RD3 ZCWPW1 COPB1 NCLN ANKRD1 BCAP29 LAMC1 DNM1 BLOC1S2 TRPS1 C1S TSFM PEX14 TMC6 INTS1 LAPTM5 ANK2 PEX13 SPTLC2 TMEM217 ABCB8 ATP6V1G1 TTLL3 MTHFR SEC13 NUCLEOLIN ZNF862 CSAD LRRC59 GABRE POMT2 ADGB GRIN3A SLC66A3 NADK TRIM58 KDM2B SLC45A4 LZTFL1 CNIH3 MOB4 LLGL2 PSMD8 AFF1 ZCCHC4 SENP7 TOMM40 SLC25A35 ARHGAP27 CCSAP NOL4L PRC1 CLEC7A SPINT2 COL6A2 NUFIP1 DCUN1D5 ITPKC PRKX PUS1 KLF11 CMSS1 MTURN SYT15 CDCA4 ZBTB26 CHURC1-FNTB ENO1 IGSF22 RHPN2 FLVCR2 WDR55 TRERF1 GNG2 GCSH L3MBTL4 UTP14A ATAD1 TPI1 ACRBP SQLE STXBP2 CENPI ARMH1 SEMA4D AEN NOS2 TXNDC16 CNTRL CPVL EFR3B FOLR2 SLX9 PFKFB3 TRMT6 TMEM175 HSPA5 CD99 GTF2IRD2 CCDC180 HLA-DRB5 STRBP OLFML2A ZNF491 AOC1 PARP3 RAB17 ECE2 NPC2 PHF10 GSPT1 AZU1 CYGB SUPT5H KRT79 SKA2 PPM1L SUMF2 CAPN3 AIMP2 FPR3 TMEM38B KIF1C EIF2B5 ZFYVE9 NKTR S100B RPTOR WDR4 FGR GAA TSPAN15 ACOT7 BANK1 RAB13 TMSB10 TIMM50 NAAA NPIPA5 SIDT1 PSMA7 ZBTB17 NDUFB4 SPP1 JMJD7-PLA2G4B APP LRRC8A CLCF1 MUC6 FBXW8 STING1 IGFLR1 UBXN6 IGSF9 IL1RN TNFAIP2 AHRR SLC40A1 F2RL3 KPNA2 COL4A2 EMP2 SMYD5 ATP8B4 PTPN3 RNF44 MS4A4E LACTB HPGD ADPRH MMP25 TRIM66 NOMO1 MRPS18A ZNF641 HLA-DQB1 NLRP3 PRKCH ABCC5 SLC9A4 PSMD12 TTC31 TBL1X CCDC57 EPS15 PHF7 UTP18 PLPBP FLRT2 TMEM80 DBR1 PRPS1 WNT2B RNF175 SCIMP DLD GPC4 PTEN UPF3B APMAP FAAH SPHK1 NDUFB3 DPEP2 ZNF710 GIMAP7 PEAK1 TSHZ1 PYGL CAVIN1 TANGO6 ING5 SHTN1 PSIP1 MAN2B2 ITM2B MS4A7 PNPT1 PGK1 DIRAS1 GLRA2 RALGDS CST7 NCF4 LUC7L3 CCT6A NDUFS2 DCP2 DCAF13 PIGU ATRN KARS1 NPIPB4 CD209 PTP4A1 HMG20A HLA-DMA STX2 ADCY6 GSTO1 ADCY8 MRPL37 STAT5B FXN HCAR2 DGKD IRAK3 FGD3 CD14 IFNGR2 GNG12 GK PNMA1 DORIP1 ACTR1A FLI1 STX12 SPR SMG9 PDK4 ATAD5 ANXA5 SORBS3 EIF2S3 CRBN ANKH ZNF821 CTSW LTV1 CCDC137 MYLIP RETREG1 HSPBP1 CLEC4A RESF1 IL7R DARS1 C5AR2 SEPSECS PPP6R1 S100A11 PHF2 RAB1A JAK2 PUDP TARS1 ACSM4 NUP85 SERPINF1 ODC1 CLU LILRA2 GART NR3C2 TTC21B CDK18 PCCB SH2B1 SFXN1 ADAM15 ITIH1 ZDHHC7 CCL7 SIGLEC15 RCBTB2 DIPK2A MSMO1 SRPRB CTSF SPATA7 ATAD3A PILRB ALDOA KBTBD7 PILRA METTL1 COL6A3 HNRNPM GGPS1 DNHD1 MRPL39 SRM MEFV PRDM1 PHLDA1 C1orf226 NSMAF CSF3R RNASE6 TMEM135 GCHFR HTRA2 TUBB4A ESCO2 WDR18 AKAP11 CHP1 ASPRV1 MRPL3 INPP4A GPR160 ITPA STARD13 MAPK12 IL1R2 SLC25A45 SOFU1 SLC35F2 NOL3 MRPL22 PAPLN SERPINB6 KCNIP2 SLC35E2B TMEM102 HGF ZCWPW2 RARRES1 LPAR5 M1AP SLC2A1 PDE1B ARL4A NFE2L3 ZNF25 MRPS28 GRK2 C1QBP ATP8B2 AQP9 MIDEAS VPS26B CPNE8 HTR7 PGAP6 NUMBL WWTR1 MYCL IFNLR1 MFSD12 EIF4A1 IFRD1 EVI2A PANK4 PIP4K2A PLK3 POLE ACO1 JPH4 SNRPG TLR2 TPT1 TM7SF2 ERG28 PSME3 PLXNB1 NPIPB15 ZNF471 BZW2 GAS6 GCA SACK1G N4BP2L2 EIF3C PDPN PYHIN1 UQCRH RBM19 GATB SLC22A16 ANKRD13D RTN4 NR1H3 FAM76B NRIP2 STIP1 RTKN MRPS35 TNFSF10 CLDN7 PTK2 CEP170B NOXO1 STUB1 OSBPL10 RHOU STX1A ATP8B3 PACSIN2 SPRY2 RASGRP4 COX6A1 MFSD6L CAMK2B CD82 TMEM266 PPM1G TRAPPC14 ARL5A SLC67A1 ROR2 RIN2 DYRK2 DZIP1L SEMA5A RBM28 SLC25A13 TP53BP2 CAPN5 PSME2 LAP3 ANKRD28 STMN1 MATK BCL2A1 SPRING1 ST14 RNASET2 BYSL SOX4 PRKAR1B PRKAR2B XPNPEP1 PGRMC2 MVB12B AHCYL1 UTP15 ZBED1 XIAP TYROBP EXOSC7 FOXP2 ZNF211 APOE LILRA6 RGS16 DCUN1D4 RIC1 GLO1 SVIP FDPS SLC35F3 KCTD6 MPPED2 MRTO4 LILRB5 ZNF440 G0S2 GAB3 NFATC2 ADAMTS10 KCNS3 PSMD11 SERF1B ZNF248 PINX1 RASSF1 TUBG1 FAM167A KRABD3 SH3BGRL3 PKD2 CUL4B ZNG1A SZRD1 PID1 MTMR2 BACH2 PFDN6 VOPP1 ANTXR2 BMP1 MXD4 TPD52 MRPL51 GAL3ST4 EBNA1BP2 IRF6 MAP1LC3A HSBP1 ZNF697 ALG13 CD274 INSIG1 ADRM1 DLEC1 RBP1 SSR3 PLIN3 PSTPIP2 MBP MTHFS EVA1C DTX2 CLYBL APBB3 FOXRED2 PSMB6 VNN2 SLC47A1 KCNQ1 RNPC3 POLE4 TIAL1 PTPN18 CDK4 SYT2 LEO1 HLA-DPB1 MED24 ZNF302 DNAJC5B AKIRIN1 ANKRD36 UCK2 PHRF1 CRYL1 LOXL3 TUBGCP2 ITGA9 PSMD7 FYN TSHZ3 TTC27 KLHL42 ZNF462 RGS12 COQ3 PRDM6 TXN CES4A COL22A1 HEXD TESC PGM2 SLC7A11 VDAC1 CDK5RAP3 PGD GLI3 RXRA ALDH1A1 CRTC1 TCP1 ZNF33B AGER SRSF5 MOB1B EIF2B2 MPP3 CALM3 CDK7 ABLIM1 PDAP1 TMEM52B TIAM1 LRTOMT PYROXD2 TRAP1 TASL TSKU LUC7L PDLIM4 UNC5A PPP1R3E CES3 VPS36 TMEM254 MTHFD1L GPBAR1 ANXA1 LRP11 LILRA5 NPC1 ARSA STARD9 RHBDL3 TNNT3 WDR46 VARS1 YDJC KAT5 ILF2 PWP1 TBC1D10C BRI3BP KCNN4 BTN2A2 TOMM34 ELFN2 SCAMP5 GPALPP1 PNISR ICE2 MECR COQ7 EIF3L IKBKB S100PBP DPYSL3 CD302 GABBR1 HECA SLC41A2 PEMT OGFR SRRD ZFYVE21 CCT5 CREBL2 ASTL ECSIT TFRC NT5C KLHL6 RNASE1 COLEC12 JUN ADGRE1 ZNF280D EPN1 RNF40 SGSH USP48 EIF4EBP2 MYO1C IFFO1 SLC2A4RG SPN TAGLN2 SPINT1 SCIN CCDC152 DOCK6 TNFRSF18 SNAPC5 EML4 ZFP28 PES1 TLN2 ACCS IARS2 GNAL FCGR2C GOLGA8N ARHGEF9 METTL27 PRIM2 NOC4L ZNF84 FNBP1 SFXN4 UPP1 MAP3K1 FAM193B SPARC RGS20 CYSLTR1 PARP14 CD180 PPP1R3B GEM ABCD1 HLA-DQB2 CPT1A PABPC4 MMP3 EIF2S1 BCAR1 TNFRSF12A UTRN LGI2 SLC11A1 CORO7-PAM16 AP1S2 MADD MFSD8 FLII MSC MPEG1 LETMD1 NTMT1 SLC49A3 ABCG2 TRIB1 CAPRIN2 USP11 PMPCB PTGR1 JAML TNFSF14 NOPCHAP1 BAG3 SLC28A3 RCC1 TBC1D1 TUFM RALA PPP1R14C ZNF660 PITPNM1 MXD1 HGSNAT TXK NMNAT2 GET3 ARHGEF6 NCDN CDK2AP1 FCER1G ZNF429 TMUB2 PPFIBP1 EXOSC5 ADD3 ARL14EP FAM161B MMP10 DNAAF2 LILRB4 EIF3I JAZF1 GCNT1 DIP2A RNF144B SH3RF1 L3MBTL1 DPH2 SLC25A20 RCN1 SLC2A4 TMEM131L LIF FURIN ARRDC2 ARMC9 LIPA PA2G4 ZNF449 SIK1 C1orf162 NUCB2 CBX5 ZMAT1 SULF2 SEMA4C SCO1 GTPBP4 RGL2 PTGDS THAP7 FAM20A EIF4G1 PIGS GFUS PFKFB2 NPIPB8 ADGRA2 NECTIN2 ADAMTS12 LARS2 CCDC150 AP1G2 CKS1B DDX49 P2RY6 LDLR ADHFE1 NOC2L ZNF266 MPHOSPH8 ALDH8A1 ARAP3 COBLL1 S100A2 FZD4 HDAC6 TMEM106A KHDRBS3 NUP88 PSMD14 CARD8 GHITM TDRKH RIMKLB FAM156B SLC35B1 AKR1C1 AP3S2 FBXL15 NEDD4L RFX2 MAP7D1 GALNS ETFBKMT PMP22 NLRP1 STARD4 GET4 ZNF354C B3GNT2 PBLD IPO4 PRLR ORMDL1 THRB EIF3B ATP6V1H KREMEN1 ADARB1 NUP214 DKC1 TRMT61A CSF2RB MUC12 SESN3 CD151 RGS1 HNRNPA0 ZNF653 RUVBL2 CHMP5 BCAP31 PELO GPR156 NIPAL4 YIPF2 STRC PBXIP1 FAM13A FBP1 CREBZF SEH1L SUGP2 RAB5IF MFN1 YARS2 GPATCH4 VCAM1 HMOX2 PFKP FLYWCH2 ITGA5 TMEM170B SCYL1 MRAS ZNF345 RRP1 CD83 ADAM12 PSMC6 SMARCD3 GTF3A EZR KIF11 SCAMP2 PFDN1 FBXW5 TUBB6 FASTK PPP1R21 FMO4 COL15A1 ZNHIT6 VNN1 SERPINE1 RASEF SLFN13 CLPB SF3B2 ITPR1 HBEGF ALG8 ENDOV IGF1 CTSG HYLS1 GNE ALAS1 TENT2 DHRS12 BRK1 NAA15 TLR8 NUTM2D SLC39A4 INTS6L GOLGA7B FUCA1 TMEM163 CEP120 C10orf71 YKT6 AFG3L2 PHPT1 IFRD2 CD163L1 MYOZ1 PPP3CA SURF4 CACNA2D3 MGAT4B RFX8 MGST1 HPS1 TNFRSF10A HYOU1 EEF1E1 TIPIN TMBIM1 PUF60 USP51 MLC1 SECISBP2 MTX1 ZNF624 G6PD HLA-DQA2 MRPS18B FDFT1 MMP19 NME8 EPOR BMP6 RUSF1 QNG1 JADE2 NRBP1 TATDN1 CLPTM1 MAPKAP1 HGH1 WDR5B NFKBIB LIMK1 TNS4 CXXC5 TOR1A SDSL TNIP2 RB1 HLA-DQA1 STX16 GHDC CARD16 SAMSN1 NPIPA1 OAZ3 TM9SF4 CDH23 HMGCS1 ITGB7
